Paper: PMC11891281
Gene lists read by software from the paper's tables and supplementary files (Rummagene). Names were converted to human gene symbols, whatever the organism studied; row order is not kept.

Column: BCO2-6-e424.nxml-TABLE_1-DRG_PV
Genes (9): ATM, BRCA1, BRCA2, BRIP1, MLH1, MSH2, MSH6, PALB2, PMS2
